Paper: PMC5798588
Source: Rummagene, which extracts columns of genes from supplementary tables. Genes are given as human symbols even where the study used another organism, and not in the table's order.

Column: NIHMS74191-supplement-Supplementary_tables_and_note.docx-1-Genes
Caption: (BCAC) and Discovery, Biology and Risk of Inherited Variants in Breast Cancer Consortium (DRIVE) (**Supplementary Table 1**)
Genes (55): ADAM29, AKAP9, ANKRD16, ARRDC3, ATAD5, ATG10, BRCA2, CCDC88C, CCND1, CDCA7, CDYL2, CHEK2, CHST9, DCLRE1B, DNAJC1, EBF1, ELL, ESR1, EXO1, FGFR2, FOXQ1, FTO, HNF4G, IGFBP5, LGR6, LSP1, MAP3K1, MDM4, MRTFA, MYC, NRIP1, NTN4, OTUD7B, PAX9, PDE4D, PEX14, PRC1, RAB3C, RAD51B, RALY, RANBP9, RIN3, RNF115, SETBP1, SLC4A7, TAB2, TBX3, TERT, TET2, TFAP2A, TGFBR2, TOX3, WDR43, ZC3H11A, ZNF365
